Paper: PMC4445323
Source: Rummagene, which extracts columns of genes from supplementary tables. Genes are given as human symbols even where the study used another organism, and not in the table's order.

Column: table_1.docx-0-MMPs_or_TIMPS
Caption: Click here for additional data file
Genes (7): MMP8 MMP7 MMP9 MMP3 MMP2 TIMP4 TIMP1
